Gene lists read by software from the paper's tables and supplementary files (Rummagene). Names were converted to human gene symbols, whatever the organism studied; row order is not kept.

Genes (6): CYP1A2 CYP2B6 CYP2C19 CYP2C9 CYP3A4 CYP3A5
Column: pgpm-16-901.nxml--Genes
Caption: loading dose. Genotype distributions of CYPs and ABCB1 among clopidogrel responses are shown in **Table 4**  Genotype/ Phenotype Distribution of the Studied Genes According to Clopidogrel Responder and Non-Responder GroupsNo (%)ABCB1 C3435TCYP1A2CYP2B6CYP2C9CYP2C19CYP3A4*1B (−392A>G)CYP3A5

Genes (5): CYP1A2 CYP2B6 CYP2C19 CYP2C9 CYP3A5
Column: pgpm-16-901.nxml--Gene

Paper: PMC10557961
